Paper: PMC12765846
Gene lists read by software from the paper's tables and supplementary files (Rummagene). Names were converted to human gene symbols, whatever the organism studied; row order is not kept.

Column: mmc1.pdf-0-CD24; mmc2.pdf-15-CD24
Genes (24): ALDH6A1 APOM AR BCHE BUB1 DEFB1 DLGAP5 DUSP9 E2F5 EPCAM FXYD2 G6PC1 GHR HAMP HSD11B1 IGSF1 KRT19 KRT7 NLE1 RCAN1 RPL10A RPP25L SCGB3A1 TFF2
